Gene lists read by software from the paper's tables and supplementary files (Rummagene). Names were converted to human gene symbols, whatever the organism studied; row order is not kept.

Genes (18): AIF1, STIM1, ATP2A3, ITPR1, ORAI1, STIM2, MCU, POU5F1, ORAI2, CX3CR1, ITPR2, TMEM119, NFIA, ITPR3, NANOG, MCUB, IL10, ATP2A2
Column: 401_2026_2986_MOESM1_ESM.docx-2-Gene

Genes (27): C19orf84, CCL4, TNFSF18, CHIT1, HSPA1A, FAM186B, CXCL8, BAG3, SERPINH1, DNAJB1, NPAS4, TNF, PNLDC1, DNAJA4, HSPB1, GPR4, EGR2, BPI, CXCL3, CCL3L1, HSPA6, HSPH1, SERPINC1, SERPINA3, CCL4L2, CSF3, CP
Column: 401_2026_2986_MOESM1_ESM.docx-4-Upregulated_1

Paper: PMC12904941
